Paper: PMC9635297
Gene lists read by software from the paper's tables and supplementary files (Rummagene). Names were converted to human gene symbols, whatever the organism studied; row order is not kept.

Column: mbc-33-ar111-s003.xlsx-Venn_diagram-Unnamed_85
Caption: Click here for additional data file
Genes (8): CD151 CSE1L DET1 HSPA9 PADI1 PGM1 SLC6A1 TP53RK
